Paper: PMC7579951
Gene lists read by software from the paper's tables and supplementary files (Rummagene). Names were converted to human gene symbols, whatever the organism studied; row order is not kept.

Column: 12964_2020_600_MOESM2_ESM.docx-1-Symbol
Caption: After evaluating the IC50 of paclitaxel in **1**  Additional file 1: Supplement Table 1. IC50 of paclitaxel among breast cancer cell lines. Supplement Table 2. Top 50 candidate list from kenome shRNA screening. Supplement Table 3. The fold change of TAOK family in microarray with TAOK3 modulation. Supplement Figure 1. Protein expression TAOK3 and cell viability of paclitaxel in SKBR3 (A) The effects of TAOK3 shRNA in Au565, Hcc1806 and SKBR3 and overexpressed TAOK3 in MB157 and Hs578t. (B) Paclitaxel sensitivity changes of shTAOK3 SKBR3 cells with paclitaxel treatment. Supplement Figure 2. The effect of cisplatin and doxorubicin with alternative TAOK3 expression. (A) Cell viability assay of cisplatin among Hcc1806-NS, Hcc1806-shTAOK3–1 and Hcc1806-shTAOK3–2. (B) Cell viability assay of cisplatin in Hs578t-VC and Hs578t-TAOK3. (C) Cell viability assay of doxorubicin among Hcc1806-NS, Hcc1806-shTAOK3–1 and Hcc1806-shTAOK3–2. (D) Cell viability assay of doxorubicin in Hs578t-VC and Hs578t-TAOK3. Supplement Figure 3. Growth effects of TAOK3 alternation. (A) Growth curve of shTAOK3 MB157 cells (B) Growth curve of TAOK3 overexpression MB157 cells. Supplement Figure 4. TUNEL staining in a similar size subcutaneous xenograft tumor of Hs578t-VC, Hs578t-TAOK3, Hcc1806-NS and Hcc1806-shTAOK3 with paclitaxel (Hs578t: 6 mg/kg and Hcc1806: 3 mg/kg) treatment for 24 h. Supplement Figure 5. Phosphokinase array and microarray analysis of TAOK3 affection. (A) The bot blot image of phosphoprotein array between Hs578t-VC and Hs578t-TAOK3. (B) Bar chart of top 10 increasing phosphorylated proteins. The semi-quantitation was measured with ImageJ.The network of intersection genes based on upstream analysis in (C) TAOK3 overexpression and (D) shRNA knockdown cells. The number showed the fold change of probe from microarray data. Supplement Figure 6. The effects of NF-κB shRNAs in Hs578T with TAOK3 modulation cells. (A) The mitotic percentage changes of NF-B shRNAs and control in Hs578T overexpressed and control cells. (B) The cytotoxicity of paclitaxel of NF-κB shRNAs and control in Hs578T control cells. Supplement Figure 7. IHC staining of TAOK3 in xenograft tumor. Cross-sections of alternative TAOK3 expression xenograft tumor without paclitaxel treatment with TAOK3 IHC staining
Genes (49): EGFR, ABLIM1, TSSK1B, PRKCB, FGFR3, FLT3, AXL, METTL15, PRKAR2B, AKT3, ALK, VRK3, PTK2B, MINK1, BMX, AKT1, CDK2AP1, SGK3, TSSK2, PDK2, CSNK1A1, CAMK2N1, METTL8, PDGFRA, PRKAR2A, CEP43, IGF1R, MAPK3, MARK1, ABL2, METAP1, METTL6, MARK2, FGFR1OP2, EIF2AK2, METTL2B, GSK3A, LCK, YES1, SRC, MAP3K19, WNK3, TAOK3, FLT3LG, KDR, TAL2, CCL4, MYOF, IRAK4
